Paper: PMC11753227
Gene lists read by software from the paper's tables and supplementary files (Rummagene). Names were converted to human gene symbols, whatever the organism studied; row order is not kept.

Column: fmolb-11-1523098.nxml-TABLE_1-Gene_name; DataSheet1.xlsx-Table_2-Unnamed_2
Genes (12): CDC42, GSTA1, MAOA, NSDHL, PI4K2A, RAB6A, SCCPDH, SLC25A11, SUCLG2, TUBB4A, UGP2, VCP

Column: DataSheet1.xlsx-Table_1-Unnamed_2
Genes (530): A1BG, A2M, ABCB1, ABHD16A, ABHD6, ACADL, ACADM, ACAT2, ACLY, ACO2, ACSL4, ACTG1, ACTG2, ACTN1, ACTN4, ACTR2, ACTR3, ADPGK, AHNAK, AHSG, AIFM1, AK2, ALB, ALDH2, ALDH3A2, ALDH5A1, ALDH7A1, ALDH9A1, ALDOA, ALOX15, ANO6, ANP32A, ANXA1, ANXA2, ANXA5, ANXA6, ANXA7, AP2A1, APEX1, APMAP, APOA1, APOB, APOC3, APOH, APOO, ARF3, ARF4, ARHGDIA, ARL6IP5, ARPC1B, ARPC2, ASAH1, ASPH, ATOX1, ATP1A1, ATP1B1, ATP2A2, ATP5F1A, ATP5F1B, ATP5F1C, ATP5F1D, ATP5MF, ATP5PB, ATP5PD, ATP5PO, ATP6V1B2, ATP6V1C1, ATP6V1E1, BCAP31, BCAT2, BCKDHB, BEST3, BLVRB, BSG, C1QBP, C3, CALM3, CALR, CALU, CAND1, CANX, CAPG, CAPZA2, CAT, CAVIN1, CCT2, CCT3, CCT4, CCT5, CCT6A, CCT7, CCT8, CD59, CDC42, CERS2, CFL1, CHCHD3, CHID1, CISD1, CISD2, CKAP4, CLIC1, CLIP1, CLTC, CNPY4, COL6A1, COL6A2, COL6A3, COPG1, COPS2, COTL1, COX5A, COX5B, COX6B1, COX7A2, COXFA4, CPOX, CPT1A, CRELD1, CS, CTSC, CTSD, CTTN, CYB5A, CYP11A1, CYP17A1, CYP1B1, DAD1, DBI, DCTN2, DDOST, DDX1, DHCR24, DHRS4, DLAT, DLD, DLST, DNAJA1, DNAJB11, DNM1L, DPP7, DPYSL2, DSTN, DYNC1H1, DYNLL2, ECH1, ECHS1, EEF1A1, EEF1A2, EEF1D, EEF2, EIF3E, EIF4A2, EIF5A, ENO1, EPHX1, EPRS1, ERGIC1, ERO1B, ERP29, ERP44, ETFA, ETFDH, ETHE1, EZR, FABP3, FAM234A, FASN, FBN1, FDFT1, FDPS, FDX1, FDXR, FGA, FGB, FGG, FH, FKBP10, FKBP11, FKBP2, FKBP9, FLNA, FLNB, FN1, FSCN1, FUCA1, G6PD, GANAB, GATD3, GDI2, GLA, GLG1, GNAI2, GNB1, GNS, GOT1, GOT2, GPD2, GPI, GPX4, GSN, GSTA1, GSTO1, GUSB, H1-10, H1-2, H1-3, H2AC20, H2AC25, HACD3, HADHB, HBB, HEATR6, HEXA, HK1, HMGCS1, HNRNPA2B1, HNRNPD, HP, HRG, HSD17B12, HSD17B4, HSP90AA1, HSP90AB1, HSPA1B, HSPA5, HSPA8, HSPA9, HSPB1, HSPD1, HSPE1, HSPG2, HYOU1, IDH1, IDH2, ILF2, ILF3, IMMT, IQGAP2, ISYNA1, ITGA1, ITGB1, ITIH1, ITIH2, IVD, KLC2, KPNB1, KTN1, LAMB1, LAMP2, LAMTOR1, LANCL1, LAP3, LDHA, LDLR, LETM1, LGALS1, LIMS1, LMAN1, LMAN2, LONP1, LRPAP1, LRRC59, LSS, LUM, MACF1, MAN2A1, MANF, MAOA, MAOB, MAP1B, MARS1, MDH1, MDH2, ME2, MESD, MICOS13, MIF, MLEC, MSN, MVK, MVP, MYH9, MYL1, MYL12B, MYL6, MYOF, NAGK, NAMPT, NAPG, NCEH1, NDUFA13, NDUFA5, NDUFA6, NDUFA8, NDUFB10, NDUFB4, NDUFB7, NDUFS1, NDUFS4, NDUFS7, NDUFV1, NDUFV2, NDUFV3, NME2, NNT, NPC2, NSDHL, NSF, NUCB1, NUCB2, NUCLEOLIN, OAT, OGDH, OSBP, P4HB, PALM2AKAP2, PAPSS2, PARK7, PCBP1, PCCA, PCCB, PCYOX1, PCYOX1L, PDHB, PDIA3, PDIA4, PDIA6, PDZK1IP1, PEBP1, PEPD, PFN1, PGAM1, PGAM5, PGD, PGK1, PGRMC1, PGRMC2, PHB2, PI4K2A, PIGS, PKM, PLBD2, PLEC, PLG, PLGRKT, PLIN2, PLOD1, PLOD3, PON1, POR, PPA1, PPIA, PPIB, PPT1, PRDX1, PRDX2, PRDX3, PRDX4, PRDX5, PRDX6, PRMT1, PRXL2A, PSAP, PSMA1, PSMA4, PSMA7, PSMC1, PSMC2, PSMC3, PSMC4, PSMC5, PSMC6, PSMD1, PSMD11, PSMD13, PSMD2, PTGES, PTX3, PYGL, RAB11A, RAB14, RAB18, RAB1B, RAB6A, RAB7A, RAN, RAP1B, RARS1, RCN1, RCN2, REEP5, RHCG, RHOA, RPL10, RPL10A, RPL11, RPL12, RPL13, RPL14, RPL23, RPL27, RPL27A, RPL34, RPL35, RPL5, RPL7, RPL7A, RPL9, RPLP0, RPLP2, RPN1, RPN2, RPS11, RPS12, RPS13, RPS15A, RPS16, RPS18, RPS19, RPS2, RPS20, RPS25, RPS28, RPS3, RPS3A, RPS4X, RPS7, RPS8, RPS9, RRBP1, RTN4, SCARB1, SCARB2, SCCPDH, SCN2A, SDHA, SDHB, SELENBP1, SELENOM, SEPTIN2, SEPTIN7, SERPINH1, SFN, SFPQ, SLC12A4, SLC25A11, SLC25A12, SLC25A13, SLC25A3, SLC25A31, SLC25A5, SLC25A6, SLC3A2, SLC4A1, SLMAP, SMG1, SND1, SNTB1, SOD1, SOD2, SPAG8, SPTAN1, SPTBN1, SRSF6, SSR1, SSR4, ST13, STIP1, STT3A, STT3B, SUCLG1, SUCLG2, SYNCRIP, TAGLN2, TALDO1, TBC1D4, TBL2, TCP1, TF, TFG, TFRC, TGM2, TIMP1, TLCD4, TLN1, TM9SF1, TMED10, TMED4, TMEM167A, TMEM43, TMOD3, TMX1, TOMM70, TPI1, TPM2, TPM3, TTLL3, TUBA1A, TUBA1B, TUBB2A, TUBB4A, TXN, TXN2, TXNDC12, TXNDC5, UBA1, UBC, UCHL1, UGDH, UGP2, UGT1A6, UNC80, UQCRB, UQCRC1, UQCRC2, UQCRFS1, USP5, VAPB, VAT1, VAT1L, VCAN, VCL, VCP, VDAC1, VDAC2, VIM, VLDLR, WDR1, YWHAQ

Column: DataSheet1.xlsx-Table_3-geneID
Genes (7): CDC42, GSTA1, MAOA, NSDHL, PI4K2A, UGP2, VCP
